Gene lists read by software from the paper's tables and supplementary files (Rummagene). Names were converted to human gene symbols, whatever the organism studied; row order is not kept.

Genes (47): IL6ST, FBLN1, IL6, C1QB, COL3A1, CFB, LIF, FAP, C7, CCL21, IL33, CXCL10, VIM, CXCL2, SOCS3, C1QA, C3, DES, CCL2, PDGFD, IL10, IGF1, SOD2, CXCL9, C2, C1QC, CXCL1, CXCL8, CXCL14, IL6R, C1R, HGF, PDGFRA, SERPING1, CD34, CCL8, VEGFD, CXCL13, SLPI, SAA1, CFD, PDPN, C4B, CCL7, IL1R1, C1S, CXCL12
Column: CTM2-14-e70079-s002.xlsx-Supplementary_Table1-Supplementary_Table1_CAF_subtype_signature_for_cancer

Genes (26): F11R, TGFB2, CXCL1, C7, CCL19, CD74, BCAM, SLPI, PF4, S100A4, CXCL13, VEGFA, IL33, SPP1, IRF5, CFH, C3, CXCL5, CCL5, CXCL12, NT5E, HLA-DQA1, HGF, PDGFC, CFD, CFB
Column: CTM2-14-e70079-s002.xlsx-Supplementary_Table1-Unnamed_1

Genes (12): HLA-DQA1, UPK3B, HLA-DRA, C1QB, CD83, LRRN4, SLPI, C1QA, SPP1, HLA-DPA1, CFD, KRT19
Column: CTM2-14-e70079-s002.xlsx-Supplementary_Table1-Unnamed_2

Genes (36): FBN1, FN1, CCN2, COL1A1, LOXL1, PGF, MYLK, MYL9, COL8A1, COL10A1, WNT5A, COL12A1, ACTA2, FBLN1, THY1, COL4A1, COL3A1, TMEM119, MFAP5, ITGA7, LUM, ACTG2, COL15A1, THBS2, CNN2, TGFB2, POSTN, TAGLN, TGFB1, TNC, TPM2, IGFBP7, TPM1, MEF2C, MYH11, MMP11
Column: CTM2-14-e70079-s002.xlsx-Supplementary_Table1-Unnamed_3

Genes (67): CXCL12, GREM1, IGF1, FXYD1, SSPN, FBLN5, FBLN1, IGFBP6, TIMP3, SH3BP5, MFAP5, GPNMB, CCL13, ALDH2, MATN2, TMEM100, CCL11, C3, CFD, GSN, TCF21, SFRP2, C16orf89, FAIM2, CLU, OLFML3, SRPX, SFRP1, SERPINE2, STEAP1, MGST1, SELENOP, PTGDS, CLEC2B, CFH, DCN, IL33, ALDH1A1, MAPKAP1, CDKN2C, KLF4, FBLN2, APOD, PLTP, CYP1B1, CCL19, ABCA8, ITM2A, DPT, TNFSF10, EFEMP1, LRP1, PLAC9, CPVL, AKR1C1, NFIX, CYBRD1, PLPP3, LSP1, MFAP4, TNFSF13B, FGF7, TNXB, MGP, FIBIN, PLA2G2A, C7
Column: CTM2-14-e70079-s003.xlsx-Supplementary_Table2-Supplementary_Table2_CAF_subtype_gene_for_Gastric_Cancer

Genes (47): TM4SF1, PDPN, PTGDS, CCL11, MFAP4, EDIL3, PDGFD, AGT, TMEM176A, TMEM176B, CTHRC1, MMP1, MMP2, NSG1, MXRA5, TRPA1, BMP4, PTCH1, PLPP1, MMP3, OTULINL, TGFBI, F3, HSD17B2, VCAN, DCN, DIO2, EMID1, WNT5A, ENHO, IL7R, CTSK, CXCL6, GJA1, LUM, CXCL1, PTGS1, MFAP2, IGFBP5, CST1, ALDH1A3, CHI3L1, RARRES2, CXCR4, CXCL14, AKR1B1, PDGFRA
Column: CTM2-14-e70079-s003.xlsx-Supplementary_Table2-Unnamed_1

Genes (50): RGS5, RGS16, SERPINI1, COXFA4L2, CRIP1, PDGFA, JAG1, CSPG4, MAP1B, EBF1, MYO1B, NR2F2, ETS1, PTP4A3, MAP3K7CL, ITGA1, OLFML2B, TSPAN15, CHN1, PGF, NOTCH3, COX4I2, CD36, ARHGDIB, ANGPT2, GUCY1B1, HBB, MEF2C, B3GNT2, FOXS1, EGFL6, NEURL1B, C1orf54, TINAGL1, TPPP3, CRIP2, MCAM, ESAM, HES4, UACA, ADGRF5, TDO2, PLXDC1, FAM241A, COL4A1, GJA4, PRSS23, HIGD1B, COL14A1, HBA2
Column: CTM2-14-e70079-s003.xlsx-Supplementary_Table2-Unnamed_2

Paper: PMC11645442
